Paper: PMC8059835
Gene lists read by software from the paper's tables and supplementary files (Rummagene). Names were converted to human gene symbols, whatever the organism studied; row order is not kept.

Column: Table_2.XLSX-Sheet1-kinase
Caption: Click here for additional data file
Genes (289): AAK1, ABL1, ABL2, ACVRL1, AKT1, AKT2, AKT3, ALK, ARAF, ATM, ATR, AURKA, AURKC, BCKDK, BCR, BLK, BMP2K, BMPR1B, BRAF, BRSK1, BRSK2, BTK, BUB1, CAMK1, CAMK2A, CAMK2B, CAMK2D, CAMK2G, CAMK4, CAMKK1, CAMKK2, CASK, CDC42BPA, CDC7, CDK1, CDK12, CDK19, CDK2, CDK20, CDK4, CDK5, CDK6, CDK7, CDK8, CDK9, CDKL5, CHEK1, CHEK2, CHUK, CILK1, CIT, CLK1, CLK2, CSF1R, CSK, CSNK1A1, CSNK1D, CSNK1E, CSNK1G1, CSNK1G2, CSNK2A1, CSNK2A2, DAPK1, DAPK2, DAPK3, DCLK1, DMPK, DYRK1A, DYRK1B, DYRK2, DYRK3, EEF2K, EGFR, EIF2AK1, EIF2AK2, EIF2AK3, EIF2AK4, EPHA3, EPHA8, ERBB4, FAM20C, FER, FGFR3, FLT1, FLT3, FRK, FYN, GRK1, GRK2, GRK4, GRK5, GRK6, GSK3A, GSK3B, HASPIN, HIPK1, HIPK2, HIPK3, IKBKB, IKBKE, ILK, INSR, IRAK1, IRAK4, JAK1, JAK2, JAK3, KIT, KSR1, KSR2, LATS1, LATS2, LCK, LIMK1, LMTK2, LRRK2, MAK, MAP2K1, MAP2K2, MAP2K3, MAP2K4, MAP2K6, MAP2K7, MAP3K1, MAP3K10, MAP3K11, MAP3K12, MAP3K14, MAP3K2, MAP3K20, MAP3K3, MAP3K5, MAP3K6, MAP3K8, MAP3K9, MAP4K1, MAP4K3, MAPK1, MAPK10, MAPK11, MAPK12, MAPK13, MAPK14, MAPK15, MAPK3, MAPK4, MAPK6, MAPK7, MAPK8, MAPK9, MAPKAPK2, MAPKAPK3, MAPKAPK5, MARK1, MARK2, MARK3, MARK4, MASTL, MATK, MELK, MET, MKNK1, MKNK2, MOS, MTOR, MUSK, MYLK, MYLK2, MYO3A, NEK1, NEK11, NEK2, NEK6, NEK7, NEK9, NLK, NPR1, NTRK1, NTRK2, NUAK1, OXSR1, PAK1, PAK2, PAK3, PAK4, PAK5, PAK6, PASK, PBK, PDGFRB, PDK1, PDK2, PDK3, PDK4, PDPK1, PHKG1, PIM1, PIM2, PIM3, PINK1, PKMYT1, PKN1, PLK1, PLK2, PLK3, PLK4, PNCK, PRKAA1, PRKAA2, PRKACA, PRKACB, PRKCA, PRKCB, PRKCD, PRKCE, PRKCG, PRKCH, PRKCI, PRKCQ, PRKCZ, PRKD1, PRKD2, PRKD3, PRKDC, PRKG1, PRKG2, PTK2, PTK6, RAF1, RET, RIPK1, RIPK2, RIPK3, ROCK1, ROCK2, RPS6KA1, RPS6KA2, RPS6KA3, RPS6KA4, RPS6KA5, RPS6KB1, RPS6KB2, SGK1, SGK3, SIK1, SIK2, SLK, SMG1, SRC, SRPK1, STK10, STK11, STK16, STK17B, STK24, STK25, STK3, STK38, STK38L, STK39, STK4, SYK, TAF1, TAOK1, TBK1, TESK1, TGFBR1, TGFBR2, TLK1, TLK2, TNK2, TP53RK, TRPM6, TRPM7, TSSK4, TTBK1, TTBK2, TTK, UHMK1, ULK1, ULK2, ULK3, VRK1, VRK2, WEE2, WNK1, WNK2, WNK3, WNK4
